Paper: PMC5963187
Source: Rummagene, which extracts columns of genes from supplementary tables. Genes are given as human symbols even where the study used another organism, and not in the table's order.

Column: 12881_2018_Article_600.nxml--Subtype
Caption: with symptoms of persistent fever, splenomegaly and cytopenia. The first case was reported in **1**  Subtypes of familial hemophagocytic lymphohistiocytosis and X-linked lymphoproliferative syndromeHGNC:23824HGNC:9360HGNC:23147HGNC:11429HGNC:11445HGNC:10820HGNC:592
Genes (6): FHL1, FHL2, FHL3, FHL5, STX11, XIAP

Column: 12881_2018_Article_600.nxml--HGNC_ID
Genes (6): PRF1, SH2D1A, STX11, STXBP2, UNC13D, XIAP
